Paper: PMC7957075
Source: Rummagene, which extracts columns of genes from supplementary tables. Genes are given as human symbols even where the study used another organism, and not in the table's order.

Column: fgene-12-625797.nxml--HEK293T
Caption: FDR (false discovery rate) adjusted p-value to ≤0.05, we obtained enriched RBPs listed in **Table 1**  RNA binding proteins (RBPs) enriched in reproducible m6A regionsYTHDF2RBM15YTHDF3YTHDF1RBM15BYTHDC1EIF3DNOP58HNRNPH1NUDT21FMR1DDX3XEIF3ACPSF6CPSF7MEFRBM3CREBBPSRSF2SRSF1CIRBP
Genes (20): CPSF7 NOP58 EIF3A RBM15B CIRBP RBM3 CPSF6 YTHDF2 NUDT21 SRSF2 EIF3D SRSF1 RBM15 YTHDF3 DDX3X HNRNPH1 YTHDF1 YTHDC1 FMR1 CREBBP
